Source: Rummagene, which extracts columns of genes from supplementary tables. Genes are given as human symbols even where the study used another organism, and not in the table's order.

Genes (206): APOE, BAX, BCL2, BCL2L1, BLNK, BST2, BTK, BTLA, C1QA, C1QB, C1R, C1S, C2, C3AR1, C4B, CASP1, CASP10, CASP8, CCL11, CCL13, CCL18, CCL19, CCL2, CCL3L1, CCL5, CCL8, CCR1, CCR5, CD163, CD180, CD209, CD27, CD33, CD38, CD47, CD48, CD53, CD55, CD68, CD79A, CD80, CD83, CD84, CD86, CD8A, CDKN1A, CEBPB, CFB, CFP, CLEC7A, CMKLR1, COL3A1, CSF1, CSF1R, CSF2RB, CSF3R, CTSS, CXCL1, CXCL10, CXCL11, CXCL13, CXCL16, CXCL9, CXCR4, CYBB, CYLD, ECSIT, ENG, FAS, FCER1G, FCGR2A, FCGR3A, FN1, GAGE1, GNLY, GPI, GZMA, GZMB, HAVCR2, HCK, HLA-B, HLA-C, HLA-DRB3, ICAM1, ICOSLG, IFI16, IFI27, IFI35, IFIH1, IFIT1, IFIT2, IFITM1, IFITM2, IKBKE, IL10RA, IL11RA, IL15RA, IL17RA, IL18, IL18R1, IL1R1, IL1RAP, IL1RN, IL2RA, IL2RG, IL7R, INPP5D, IRF1, IRF7, IRF8, ISG15, ISG20, ITGA4, ITGAL, ITGB2, ITK, JAK3, KLRC2, LAG3, LAIR2, LAMP3, LCK, LCP1, LILRA5, LILRB1, LILRB2, LILRB3, LY86, LY96, LYN, MARCO, MAVS, MERTK, MICB, MSR1, MX1, MYD88, NCAM1, NCF4, NLRC5, NOD2, NT5E, OAS3, PDCD1LG2, PIK3CD, PIK3CG, PLAU, PLAUR, POLR1G, POU2F2, PRF1, PRKCD, PSMB10, PSMB8, PSMB9, PTPRC, PYCARD, REL, RIGI, RIPK2, RORC, RPS6, RUNX1, RUNX3, S100A8, SELL, SERPING1, SH2B2, SH2D1A, SIGLEC1, SLAMF7, SLC11A1, SOCS1, SPP1, STAT1, STAT2, STAT4, STAT5B, STAT6, SYK, TAP1, TAP2, TAPBP, TFEB, TGFB1, THBD, THBS1, TLR1, TLR10, TLR2, TLR3, TLR4, TLR7, TLR9, TNF, TNFAIP3, TNFRSF10B, TNFRSF12A, TNFRSF13C, TNFRSF1B, TNFRSF4, TNFSF10, TNFSF13B, TRAF3, TREM1, VCAM1
Column: BPA-31-e12957-s001.xlsx-Normalised_to_control-Gene
Caption: response‐related genes. We detected 207 deregulated genes that were shared among both subgroups (Table **S3**)  Table S1‐S3TABLE S3 NanoString results  Click here for additional data file

Genes (18): BAGE, FCER1A, HLA-DQA1, IFNA17, IFNA7, IFNB1, KIT, MAP2K2, MASP1, MEFV, MFGE8, MST1R, NFKBIA, PSEN2, TGFB2, TPSAB1, TPTE, TRAF6
Column: BPA-31-e12957-s001.xlsx-Normalised_to_control-Gene_1
Caption: response‐related genes. We detected 207 deregulated genes that were shared among both subgroups (Table **S3**)  Table S1‐S3TABLE S3 NanoString results  Click here for additional data file

Genes (118): ALCAM, ANXA1, ATG7, BATF, BCL6, BIRC5, CARD11, CASP3, CCL20, CCL3, CCL4, CCND3, CCRL2, CD14, CD2, CD200, CD22, CD24, CD247, CD276, CD28, CD37, CD3D, CD3G, CD4, CD44, CD5, CD6, CD7, CD74, CD79B, CD8B, CD96, CDH5, CDK1, CFI, CLEC4A, CLEC4C, COLEC12, CR1, CR2, CREBBP, CTLA4, CTSW, CXCR3, CXCR6, DMBT1, DUSP4, EBI3, EGR2, ELK1, F13A1, FADD, FYN, GZMK, HLA-A, HLA-DMA, HLA-DMB, HLA-DPB1, HLA-DRA, HLA-G, HRAS, ICOS, IFNAR2, IL10, IL11, IL12RB1, IL16, IL21R, IL2RB, IL4R, IRAK4, IRF4, IRF5, ITGAM, ITGAX, JAM3, JAML, KLRB1, KLRC1, KLRK1, LRP1, LRRN3, LTB, LTK, LY9, MAP3K1, MIF, MRC1, MS4A1, MS4A2, MUC1, NFKB2, NLRP3, PDCD1, RORA, SAA1, SBNO2, SELPLG, SH2D1B, SLAMF6, SMAD3, SPN, TCF7, TFRC, THY1, TIGIT, TNFRSF10C, TNFRSF11A, TNFRSF18, TNFSF13, TNFSF14, TNFSF4, TNFSF8, TREM2, TTK, VEGFA, ZAP70
Column: BPA-31-e12957-s001.xlsx-Normalised_to_control-Gene_2
Caption: response‐related genes. We detected 207 deregulated genes that were shared among both subgroups (Table **S3**)  Table S1‐S3TABLE S3 NanoString results  Click here for additional data file

Paper: PMC8412076
